Paper: PMC12109879
Gene lists read by software from the paper's tables and supplementary files (Rummagene). Names were converted to human gene symbols, whatever the organism studied; row order is not kept.

Column: cimb-47-00379.nxml-Table_2-Gene_Name; cimb-47-00379.nxml-Table_3-Receptor_Protein
Genes (8): IL6, MYC, TNF, CASP3, EGFR, HIF1A, TP53, AKT1
